Paper: PMC4450212
Source: Rummagene, which extracts columns of genes from supplementary tables. Genes are given as human symbols even where the study used another organism, and not in the table's order.

Column: 134050.f1.pdf-1-Unnamed_1
Caption: Supplemental Table 1: Proteins without tyrosine phosphorylated motif, identified with 2DGE-based Western blotting and MS/MSSupplemental Table 2: Phosphotyrosine-containing proteins identified in a human glioblastoma tissue for IPA analysisSupplemental Table 3: Signaling pathway networks that involve phosphotyrosine-containing proteins identified from human glioblastomaSupplemental Figure 1: Significant canonical pathways involved phosphotyrosine-containing proteins in a glioblastoma tissue
Genes (10): APOA1, LDHB, ACTB, ENO1, ARAP1, CEP192, GFAP, YWHAE, ACTBL2, ANXA5
